Paper: PMC12852879
Gene lists read by software from the paper's tables and supplementary files (Rummagene). Names were converted to human gene symbols, whatever the organism studied; row order is not kept.

Column: 41467_2025_67859_MOESM7_ESM.xlsx-Supplementary_Data_5-Unnamed_1
Genes (48): AP3M2 CCR7 CD55 EEF1B2 GIMAP7 IL7R KLF2 MAL MYC NOSIP PABPC1 PLAC8 RIPOR2 RPL10A RPL13 RPL13A RPL21 RPL23A RPL3 RPL30 RPL31 RPL32 RPL34 RPL36A RPL38 RPL39 RPL5 RPL7 RPL9 RPLP2 RPS10 RPS12 RPS13 RPS14 RPS18 RPS2 RPS20 RPS21 RPS23 RPS27A RPS3A RPS5 RPS6 RPS8 RPSA S1PR1 TCF7 TRAT1

Column: 41467_2025_67859_MOESM7_ESM.xlsx-Supplementary_Data_5-Unnamed_2
Genes (44): ADGRE5 AHNAK ANXA1 APOBEC3G CCL4 CCL5 CCR2 CD40LG CD52 CD99 CRIP1 CST7 DPP4 EOMES GIMAP4 GIMAP5 GIMAP7 GLIPR2 GZMA GZMH GZMK GZMM HCST HOPX ID2 IFNGR1 ITGA1 ITGB2 KLRB1 KLRG1 NKG7 PLAAT4 PRF1 RBL2 S100A10 SAMD3 SLF1 STOM SYNE1 TC2N THEMIS TNFSF14 XCL1 XCL2

Column: 41467_2025_67859_MOESM7_ESM.xlsx-Supplementary_Data_5-Unnamed_3
Genes (43): AGFG1 AHI1 ALOX5AP CCL4 CCL4L2 CD40LG CH25H CHN1 CKLF COTL1 CPNE7 CTSL CXCL13 CXCR6 DAPK2 FABP5 FKBP5 GZMB ID2 IFNG IGFL2 IL21 IL6ST ITM2A KLRB1 LGALS3 LMO4 NMB NR3C1 PDCD1 PLIN2 RBPJ RGS1 RGS2 RNF19A SH3BGRL3 SLA SMARCA2 SMCO4 SRGN TGIF1 TOX ZEB2

Column: 41467_2025_67859_MOESM7_ESM.xlsx-Supplementary_Data_5-Unnamed_4
Genes (48): BATF BTG3 CARD16 CD27 CD7 COX5A CTLA4 CTSC DNPH1 DUSP4 EPSTI1 FOXP3 GADD45A GBP2 GLRX HERC5 HLA-DRB1 HPGD ICOS IFI27 IFI6 IKZF2 IL2RA IL2RB ISG15 ISG20 LAIR2 LAYN MAGEH1 MX1 NAMPT PHLDA1 PMAIP1 RGS1 RTKN2 SAT1 SOX4 SPATS2L STAM TBC1D4 TIGIT TNFRSF18 TNFRSF1B TNFRSF4 TNFRSF9 TYMP UGP2 ZC2HC1A

Column: 41467_2025_67859_MOESM7_ESM.xlsx-Supplementary_Data_5-Unnamed_5
Genes (48): ABCB1 ACTB ADGRE5 ANXA1 B3GALT2 CAPG CCR6 CD40LG CD6 CD8A CEBPD CISH CTSH CXCR6 DPP4 FKBP11 GYG1 HBA1 HBA2 HBB HOPX ID2 IL23R IL4I1 INTS6 JAML KLRB1 LGALS3 LTK MGAT4A MYBL1 NCR3 NKG7 OSTF1 PRF1 RBL2 RORA RORC RUNX2 S100A4 S100A6 SLC4A10 TGFB1 TMIGD2 TNF TNFSF13B TNFSF14 YWHAH

Column: 41467_2025_67859_MOESM7_ESM.xlsx-Supplementary_Data_5-Unnamed_6
Genes (49): CCR7 CD55 EEF1A1 EEF1B2 FLT3LG FOS FXYD5 GPR183 IL7R KLF2 LDHB LEF1 LTB MAL NELL2 NOSIP PABPC1 PASK PDE3B RIPOR2 RPL11 RPL13 RPL21 RPL22 RPL23 RPL3 RPL30 RPL32 RPL34 RPL37 RPL5 RPL9 RPLP0 RPS12 RPS13 RPS16 RPS18 RPS23 RPS28 RPS3A RPS6 RPS8 RPSA SELL SOCS3 TCF7 THEM4 TMEM123 TPT1

Column: 41467_2025_67859_MOESM7_ESM.xlsx-Supplementary_Data_5-Unnamed_7
Genes (38): CCL3L1 CCL4 CCL4L2 CD27 CD74 CD84 CD8A CD8B CLDND1 CMC1 COL1A1 COL1A2 COL3A1 COTL1 CRTAM CST7 CXCR4 DNAJB1 DUSP2 EOMES FOSB FYN GPR183 GZMK GZMM HLA-DPA1 HLA-DPB1 HLA-DRB1 HSPA1A HSPA1B ITM2C MT1E PIK3R1 PPP1R14B RGCC SH2D1A TUBA4A YBX3

Column: 41467_2025_67859_MOESM7_ESM.xlsx-Supplementary_Data_5-Unnamed_8
Genes (49): ACSL6 ACTB AHNAK ANKRD28 ANTXR2 ANXA1 ATP1B1 BCL2 CAPG CCR2 CD2 CD226 CD7 CD8A CD8B CISH CKLF DUSP6 FXYD2 GALNT6 GNPTAB GPR183 IL7R ITGA1 KLRC1 LAIR1 LGALS1 LGALS3 MDFIC MSH3 MT-ND2 MYBL1 NCF1 PAG1 PARP8 PRNP PTGER2 PTGER4 RFLNB S100A10 S100A4 SMPD3 STK17B STX3 TOB1 VIM XCL1 XCL2 ZNF683

Column: 41467_2025_67859_MOESM7_ESM.xlsx-Supplementary_Data_5-Unnamed_9
Genes (43): APOBEC3G APOBEC3H ARHGAP18 BAX CCL4 CCL4L2 CCL5 CCR5 CD2 CD74 CD8A CD8B COTL1 CRTAM CTSC CXCR3 CXCR6 DUSP4 FABP5 FCRL6 FYB1 GPR174 GZMA GZMH GZMK HLA-DMA HLA-DPA1 HLA-DPB1 HLA-DQA1 HLA-DQB1 HLA-DRA HLA-DRB1 IDH2 IFNG ITGA1 ITM2A ITM2C LYST RBL2 RESF1 SLF1 SMC4 THEMIS

Column: 41467_2025_67859_MOESM7_ESM.xlsx-Supplementary_Data_5-Unnamed_10
Genes (45): ADGRG1 C12orf75 C1orf21 CD300A CD63 CEP78 CLIC3 CMC1 CST7 CTSW CX3CR1 EFHD2 FCER1G FCGR3A FCRL6 FGFBP2 FGR FLNA GNLY GZMB GZMH HOPX IKZF2 ITGB1 KLF2 KLRC2 KLRC3 KLRD1 KLRF1 LGALS1 LITAF MBP NKG7 PLAC8 PLEK PRF1 PRSS23 S1PR5 SYNGR1 TBX21 TTC38 TYROBP XCL2 ZEB2 ZNF683

Column: 41467_2025_67859_MOESM7_ESM.xlsx-Supplementary_Data_5-Unnamed_11
Genes (41): ACP5 AKAP5 CCL3 CCND2 CD27 CREM CSF1 CTLA4 CXCL13 DUSP4 ENTPD1 FAM3C FOXP3 GAPDH GZMB HAVCR2 HLA-DQA1 IFI27 IL2RA IVNS1ABP KRT81 KRT86 LAG3 LAYN LRRN3 NDFIP2 PDCD1 PHLDA1 PMAIP1 RBPJ RGS1 RGS2 SAMSN1 SPRY1 SRGAP3 TBC1D4 TIGIT TNFRSF18 TNFRSF1B TNFRSF9 VCAM1

Column: 41467_2025_67859_MOESM7_ESM.xlsx-Supplementary_Data_5-Unnamed_12
Genes (50): BST2 CD38 CMPK2 CXCL13 DDX60L EIF2AK2 EPSTI1 GBP1 GBP4 HELZ2 HERC5 IFI16 IFI27 IFI35 IFI44 IFI44L IFI6 IFIH1 IFIT1 IFIT2 IFIT3 IFITM3 IRF7 ISG15 ISG20 LY6E MX1 MX2 NT5C3A OAS1 OAS2 OAS3 OASL PALM2AKAP2 PARP14 PLSCR1 RGS1 RIGI RSAD2 SAMD9 SAMD9L SAT1 SP110 STAT1 TNFSF10 TRIM22 TYMP UBE2L6 USP18 XAF1

Column: 41467_2025_67859_MOESM7_ESM.xlsx-Supplementary_Data_5-Unnamed_13
Genes (47): ABCB1 AQP3 B3GALT2 BCL2 CCR6 CD40LG CEBPD CERK CISH CMTM6 DPP4 ERN1 GPR171 GPR65 HBA2 HBB HPGD IKZF2 IL7R JAML KLRB1 KLRG1 LST1 LTB LTK MYBL1 MYC NCR3 NRIP1 ODF2L PHACTR2 PRF1 RORA RORC RPLP0 RUNX2 S100A4 S100A6 SATB1 SLAMF1 SLC4A10 SPOCK2 TLE1 TMIGD2 TNF TNFRSF25 ZBTB16

Column: 41467_2025_67859_MOESM7_ESM.xlsx-Supplementary_Data_5-Unnamed_14
Genes (45): ATF7IP2 C1orf162 C1orf21 CD160 CD247 CD300A CD40LG CD7 CEBPD CLIC3 DPP4 DUSP2 EEF1B2 FKBP11 GCHFR GLRX GZMK GZMM HOPX HPGD IL12RB2 KLRB1 KLRC1 KLRD1 KLRG1 MATK MT1E MT1X MT2A NOSIP PDCD4 PHACTR2 PPP1R14B PRMT2 RGCC RORA RPLP0 RTKN2 SATB1 SELL SPOCK2 SYNGR1 TNFAIP3 XCL2 ZBTB16

Column: 41467_2025_67859_MOESM7_ESM.xlsx-Supplementary_Data_5-Unnamed_15
Genes (42): CD1C CD1E CKLF CLEC10A CST3 EEF1B2 ENHO FCER1A GPAT3 HLA-DRA PKIB RPL10 RPL10A RPL11 RPL18A RPL19 RPL23A RPL26 RPL29 RPL30 RPL32 RPL34 RPL36A RPL37 RPL5 RPL6 RPL7A RPS10 RPS13 RPS14 RPS15A RPS18 RPS2 RPS23 RPS24 RPS27 RPS3 RPS3A RPS4X RPS6 RPS7 RPS8

Column: 41467_2025_67859_MOESM7_ESM.xlsx-Supplementary_Data_5-Unnamed_19
Genes (50): AP1S2 APOBEC3A CD300E CD36 CD52 CD55 CD93 CFP COTL1 CYBB CYP1B1 DUSP6 EMP3 EREG FCN1 FGR FLNA FPR1 LCP1 LILRA5 LILRB1 LILRB2 LYZ MAFB MCEMP1 MSN PLAC8 POU2F2 RETN RFLNB RNF141 S100A12 S100A4 S100A6 S100A8 S100A9 SAMHD1 SERPINA1 SH3BGRL3 SLC11A1 STXBP2 THBS1 TIMP1 TUBA1A TYMP VASP VCAN WARS1 ZEB2 ZFP36L1

Column: 41467_2025_67859_MOESM7_ESM.xlsx-Supplementary_Data_5-Unnamed_20
Genes (50): A2M ADAMDEC1 APOC1 APOC2 APOE ARL4C ATF3 C1QA C1QB C1QC C3 CCL13 CCL3 CCL3L1 CCL4 CCL4L2 CCL5 CD81 CD83 CTSC CXCL2 CXCL3 CXCL9 DNAJB1 DUSP1 DUSP2 EGR1 FOSB GADD45B GPNMB GPR183 HSPA1A HSPA1B IER3 IFI27 JUN LGALS3BP NFKBIA NR4A2 NR4A3 PLD3 PPP1R15A RGS1 SELENOP SGK1 SLC40A1 SLCO2B1 TMEM176B TNFAIP3 ZNF331

Column: 41467_2025_67859_MOESM7_ESM.xlsx-Supplementary_Data_5-Unnamed_21
Genes (49): ABI3 AHNAK C1QA C1QB C1QC C2 CD163 CFD CRIP1 CTSL CYBB CYP1B1 CYP27A1 DRAM1 DST EMP3 ENHO FCGR3A FN1 FOLR2 FTH1 FTL GLUL HAMP HMOX1 ITGAM KLF2 LIPA LTA4H LYPD2 LYVE1 MAF MARCO MS4A4A NCF1 PLTP PSAP RNASE1 RNASE2 S100A8 SDC3 SIDT2 STK10 TBC1D1 TCN2 TGM2 TIMD4 TMT1A VSIG4

Column: 41467_2025_67859_MOESM7_ESM.xlsx-Supplementary_Data_5-Unnamed_22
Genes (50): ANXA4 AP2A2 BLVRB BRI3 CALM3 CALR CCL2 CD163 CD28 CD68 CLTA COLEC12 CREG1 CSTB CTSB CTSD CTSL DAB2 EMP1 FABP5 FCGRT FOLR2 FTL GLMP GLUL GNPDA1 GPNMB HMOX1 IDH1 LGMN LIPA LYVE1 MAF MARCO MCOLN1 MGLL MPP1 MS4A4A NPL NRP1 PLTP RAP2B RGL1 RNASE1 SLC7A8 STAB1 TTYH3 TUBB UCP2 VSIG4

Column: 41467_2025_67859_MOESM7_ESM.xlsx-Supplementary_Data_5-Unnamed_23
Genes (50): ADAM8 APOC1 APOE BNIP3 CAPG CCL20 CCL3 CCL4 CCL7 COXFA4L3 CSTB CTSD CXCL1 CXCL2 CXCL3 CXCL5 CXCL8 EREG G0S2 GAPDH GPNMB HK2 HSPA1A IFI27 IL1B IL4I1 INHBA MIF MMP12 MMP19 MMP9 MT1E MT1F MT1G MT1H MT1M MT1X MT2A NFKBIA NUPR1 PLAUR PLIN2 RGCC SLC16A10 SLC2A1 SOD2 SPP1 TNFAIP3 TSC22D1 VEGFA

Column: 41467_2025_67859_MOESM7_ESM.xlsx-Supplementary_Data_5-Unnamed_24
Genes (50): APOE APOL6 CALHM6 CCL2 CCL7 CCL8 CMPK2 CTSC CXCL10 CXCL11 CXCL9 DYNLT1 EPSTI1 GBP1 GBP4 HERC5 IFI27 IFI35 IFI44 IFI44L IFI6 IFIH1 IFIT1 IFIT2 IFIT3 IFITM3 IL4I1 ISG15 ISG20 LAP3 LY6E MARCKS MX1 MX2 NT5C3A NUPR1 OAS1 OAS2 OAS3 PARP14 RIGI RSAD2 SAMD9 SAMD9L STAT1 TNFSF10 TNFSF13B USP18 VAMP5 XAF1

Column: 41467_2025_67859_MOESM7_ESM.xlsx-Supplementary_Data_5-Unnamed_25
Genes (42): ALOX5AP AQP9 BCL2A1 CMTM2 COXFA4L3 CSF3R CXCL8 CXCR2 CXCR4 FCGR3B FFAR2 FPR1 G0S2 GBP5 GCA IFIT2 IFIT3 IFITM2 IL1RN IRF1 LITAF LRRK2 LYST MNDA MXD1 NAMPT NIBAN1 PI3 PTGS2 RIPOR2 RNF149 RSAD2 SELL SLC25A37 SMCHD1 SOD2 SORL1 STEAP4 TMEM154 TNFAIP6 VNN2 YPEL3

Column: 41467_2025_67859_MOESM7_ESM.xlsx-Supplementary_Data_5-Unnamed_26
Genes (49): ADCYAP1 ANXA1 AREG BACE2 BTK C12orf57 CALB2 CAVIN2 CD52 CD69 CD9 CLU CPA3 CTSG FOXP1 FXYD5 GATA2 HBA2 HBB HDC HPGD HPGDS IL33R KIT LAPTM4A LMO4 LTC4S MAOB MLPH MS4A2 PALM2AKAP2 PBX1 PEBP1 RAB27B RAC2 RGS13 RHEX RPL34 RPS26 SIGLEC6 SLC18A2 SLC45A3 SOCS1 SOX4 STX3 TIMP3 TPSAB1 TPSB2 VWA5A

Column: 41467_2025_67859_MOESM7_ESM.xlsx-Supplementary_Data_5-Unnamed_27
Genes (49): ASPM CAPG CCNB1 CDK1 CENPF CKS1B CKS2 CLSPN DEK DUT FCGBP H2AZ1 H4C3 HELLS HMGB1 HMGB2 HMGN2 HMMR KPNA2 LDHB MCM4 MCM5 MCM7 MKI67 MMP9 NASP NUCKS1 NUSAP1 PCLAF PCNA PRC1 PTTG1 RANBP1 RRM2 SMC2 SMC4 SPP1 STMN1 TK1 TMPO TOP2A TPX2 TUBA1B TUBA1C TUBB TUBB4B TYMS UBE2C UBE2S

Column: 41467_2025_67859_MOESM8_ESM.xlsx-Supplementary_Data_6-Supplementary_Data_6_The_detailed_gene_signatures_for_cell_function
Genes (28): CCL5 CCR7 CD40 CD68 CD80 CD86 CLEC7A CXCL10 CXCL11 CXCL9 FCGR1A FCGR2A FCGR3A IDO1 IFNG IL12B IL1A IL1B IL6 IRF1 IRF5 KYNU MARCO MERTK NOS2 TLR2 TLR4 TNF

Column: 41467_2025_67859_MOESM8_ESM.xlsx-Supplementary_Data_6-Unnamed_1
Genes (51): ARG1 ARG2 CCL13 CCL17 CCL18 CCL20 CCL22 CCL24 CCL4 CD163 CD200R1 CD209 CD274 CD276 CLEC10A CLEC7A CSF1R CTSA CTSB CTSC CTSD EGF FASLG FCER2 FCGR2A FN1 IL10 IL1R2 IL1RN IL4R IRF4 LYVE1 MARCO MMP14 MMP19 MMP9 MRC1 MSR1 PDCD1LG2 PPARG TGFB1 TGFB2 TGFB3 TNFSF12 TNFSF8 VEGFA VEGFB VEGFC VEGFD VTCN1 WNT7B

Column: 41467_2025_67859_MOESM8_ESM.xlsx-Supplementary_Data_6-Unnamed_2
Genes (27): ADAMTS4 ADAMTS5 CA9 COL11A1 COL1A1 COL1A2 COL3A1 COL4A1 COL5A1 ELN FN1 LAMA3 LAMB3 LAMC2 LGALS7 LGALS9 LOX MMP1 MMP11 MMP12 MMP2 MMP3 MMP7 MMP9 PLOD2 TNC VTN

Column: 41467_2025_67859_MOESM8_ESM.xlsx-Supplementary_Data_6-Unnamed_3
Genes (25): CCND2 CCNE1 CD44 CXCR4 E2F3 EDN1 EZH2 FGF18 FGFR1 FYN HEY1 ITGAV JAG1 JAG2 MMP9 NOTCH1 PDGFA PTK2 SPP1 STC1 TNFAIP6 TYMP VAV2 VCAN VEGFA

Column: 41467_2025_67859_MOESM8_ESM.xlsx-Supplementary_Data_6-Unnamed_5
Genes (15): BHLHE40 CREM CTLA4 ENTPD1 GNLY GZMB HAVCR2 LAG3 LAYN NKG7 NR4A1 NR4A2 PDCD1 TNFRSF9 TOX

Column: 41467_2025_67859_MOESM8_ESM.xlsx-Supplementary_Data_6-Unnamed_6
Genes (9): CD2 CXCL13 CXCR6 EOMES FKBP5 GZMA GZMK IL6ST TXNIP

Column: 41467_2025_67859_MOESM8_ESM.xlsx-Supplementary_Data_6-Unnamed_7
Genes (8): CTLA4 ENTPD1 HAVCR2 LAG3 PDCD1 TIGIT TNFRSF18 TOX

Column: 41467_2025_67859_MOESM8_ESM.xlsx-Supplementary_Data_6-Unnamed_8
Genes (6): CD27 CD38 ENTPD1 HAVCR2 PDCD1 TOX

Column: 41467_2025_67859_MOESM8_ESM.xlsx-Supplementary_Data_6-Unnamed_10
Genes (9): CD63 CD74 HLA-DPA1 HLA-DPB1 HLA-DQA1 HLA-DQB1 HLA-DRA HLA-DRB1 HLA-DRB5

Column: 41467_2025_67859_MOESM8_ESM.xlsx-Supplementary_Data_6-Unnamed_11
Genes (6): CTLA4 ENTPD1 HAVCR2 LAG3 PDCD1 TIGIT

Column: 41467_2025_67859_MOESM8_ESM.xlsx-Supplementary_Data_6-Unnamed_12
Genes (10): EOMES FASLG FGFBP2 GNLY GZMB GZMH GZMK IFNG KLRB1 PRF1

Column: 41467_2025_67859_MOESM8_ESM.xlsx-Supplementary_Data_6-Unnamed_13
Genes (8): BCL6 CD200 CD40LG CXCL13 CXCR5 PDCD1 TNFRSF4 TOX2

Column: 41467_2025_67859_MOESM8_ESM.xlsx-Supplementary_Data_6-Unnamed_14
Genes (23): CD5 CDC25B CTLA4 EBI3 ENTPD1 FOXP3 IKZF2 IL10 IL10RA IL12A IL2RA ITGAE LAG3 LGALS1 LRRC32 NT5E RTKN2 SELL STAT5A STAT5B TGFB1 TNFRSF18 TNFRSF4

Column: 41467_2025_67859_MOESM8_ESM.xlsx-Supplementary_Data_6-Unnamed_15
Genes (9): BCL3 FCN1 NR4A1 RXRA S100A12 S100A8 S100A9 TCF25 VCAN

Column: 41467_2025_67859_MOESM8_ESM.xlsx-Supplementary_Data_6-Unnamed_16
Genes (5): CD163 FOLR2 LYVE1 MRC1 TIMD4

Column: 41467_2025_67859_MOESM10_ESM.xlsx-Supplementary_Data_8-Supplementary_Data_8_The_dynamic_alterations_in_the_top-scoring_50_genes_of_MP6_across_different_groups
Genes (39): ADM ALDOA ANKRD37 ARLN BNIP3 BNIP3L COX20 COXFA4L2 DDIT4 EIF1 ENO1 ENO2 ERO1A FAM162A FTH1 FTL GAPDH LDHA LUZP2 MIF NDRG1 NRN1 NXPH4 OVOL3 P4HA1 PGK1 PLD5 PLIN2 PLOD2 POFUT4 RNASET2 SLC2A1 SOX4 SQSTM1 STC1 STC2 TMSB10 VEGFA VKORC1

Column: 41467_2025_67859_MOESM11_ESM.xlsx-Supplementary_Data_9-Unnamed_7; 41467_2025_67859_MOESM11_ESM.xlsx-Supplementary_Data_9-Unnamed_112
Genes (15): ATM ATR ATRX BARD1 BRCA1 BRCA2 BRIP1 CHEK1 CHEK2 FANCA MRE11 NBN PALB2 RAD51B RAD51C

Column: 41467_2025_67859_MOESM15_ESM.xlsx-Fig_2a-features_plot
Genes (24): CCL4 CCL4L2 CCR7 CTLA4 CXCL13 DUSP2 EOMES GNLY GZMH GZMK IFIT1 IFIT2 IFIT3 IL7R ITGA1 KLRB1 KLRD1 NCR3 NKG7 SELL SLC4A10 TIGIT XCL1 XCL2

Column: 41467_2025_67859_MOESM15_ESM.xlsx-Fig_3a-features_plot
Genes (39): BIRC3 CCL20 CCL3L1 CCL4L2 CD1C CD300E CLEC10A CLEC9A CSF3R CXCL10 CXCL8 DAB2 FABP5 FCER1A FCGR3B FCN1 FN1 GZMB IFIT1 IRF8 ISG15 JCHAIN KIT LAMP3 LGMN LILRA4 LYVE1 MARCKSL1 MARCO MKI67 MT1G SELENOP SPP1 STMN1 TOP2A TPSAB1 TPSB2 VCAN XCR1

Column: 41467_2025_67859_MOESM15_ESM.xlsx-Fig_4h-Unnamed_1
Genes (110): AEBP2 ATF1 ATF4 BCLAF1 CEBPA CEBPB CHD1 CHURC1 CLOCK DLX2 E2F1 E2F6 EGR1 EGR4 ELF1 ELK1 ELK3 ELK4 EP300 ETS1 ETV2 ETV3 ETV4 ETV5 ETV7 FLI1 FOSB FOSL1 FOSL2 FOXO1 GABPA GATA2 GATA3 GMEB1 GTF2IRD1 HLTF HMGA1 HMGA2 HOXA10 HOXB2 HOXB4 HOXB5 HOXB6 HOXD4 HSF4 IKZF2 IRF1 IRF2 IRF3 IRF5 IRF6 IRF7 IRF8 IRF9 JUNB JUND KLF6 MAFA MAFB MAX MXI1 MYB NFATC1 NFE2 NFE2L1 NFE2L2 NFE2L3 NFKB1 NFKB2 NFYA NR2F2 NR3C1 OSR2 PBX1 POU3F1 PURA RELB REST RFX1 RUNX3 SMAD1 SOX13 SOX17 SP3 SPI1 SPIB SREBF1 SRF STAT1 STAT2 TCF12 TCF7 TCF7L2 TEF TFCP2L1 TFE3 THRB USF2 YBX1 YY1 ZNF148 ZNF18 ZNF267 ZNF287 ZNF316 ZNF416 ZNF552 ZNF641 ZNF790 ZNF799
